Paper: PMC12851713
Gene lists read by software from the paper's tables and supplementary files (Rummagene). Names were converted to human gene symbols, whatever the organism studied; row order is not kept.

Column: medi-105-e47262-s001.xlsx-Table_S2-Unnamed_1; medi-105-e47262-s001.xlsx-Table_S4-Supplementary_Table_S4_Differential_expression_analysis_of_all_FRGs_across_clusters_FRGs_Ferroptosis-Related_Genes
Genes (316): ABCC1, ABCC5, ABHD12, ACADSB, ACO1, ACSF2, ACSL1, ACSL3, ACSL4, ACVR1B, ADAM23, AEBP2, AGPAT3, AGPS, AHCY, AIFM2, AKR1C1, AKR1C2, AKR1C3, AKT1S1, ALOX12, ALOX15, ALOX15B, ALOX5, AMN, ANO6, AR, ARF6, ATF2, ATF3, ATF4, ATG5, ATG7, ATM, ATP5MC3, BAP1, BCAT2, BECN1, BEX1, BMAL1, BRD2, BRD3, BRD4, BRD7, BRPF1, CA9, CAMKK2, CARS1, CAV1, CBS, CCDC6, CD44, CD82, CDC25A, CDCA3, CDH1, CDKN1A, CDKN2A, CDO1, CGAS, CHAC1, CHMP5, CHMP6, CHP1, CIRBP, CISD1, CISD2, CISD3, CLTRN, COPZ1, CP, CPEB1, CREB1, CREB3, CREB5, CS, CTSB, CYB5R1, CYBB, CYGB, DCAF7, DDR2, DECR1, DHODH, DLD, DNAJB6, DPP4, DUOX1, DUOX2, ECH1, EGFR, EGLN2, ELAVL1, ELOVL5, EMC2, ETV4, EZH2, FABP4, FADS1, FADS2, FAR1, FBXW7, FH, FNDC5, FTH1, FTL, FURIN, FXN, FZD7, G6PD, GALNT14, GCH1, GCLC, GDF15, GJA1, GLRX5, GOT1, GPAT4, GPX4, GRIA3, GSK3B, GSTM1, GSTZ1, HCAR1, HDDC3, HELLS, HIF1A, HMGB1, HMOX1, HRAS, HSF1, HSPA5, HSPB1, IDH1, IDH2, IFNG, IL1B, IL6, INTS2, IREB2, ISCU, JUN, KDM3B, KDM4A, KDM5A, KDM5C, KDM6B, KEAP1, KIF20A, KLF2, KLHDC3, KRAS, LAMP2, LCN2, LIFR, LIG3, LONP1, LPCAT3, LYRM1, MAPK1, MAPK3, MAPK8, MDM2, MDM4, MEF2C, METTL14, MGST1, MIB1, MICU1, MIOX, MLLT1, MLST8, MMD, MPC1, MT1G, MTCH1, MTDH, MTF1, MTOR, MUC1, MYB, MYCN, NCOA3, NCOA4, NDRG1, NEDD4, NEDD4L, NF2, NFE2L2, NFS1, NOX1, NOX4, NOX5, NQO1, NR4A1, NR5A2, NRAS, NUPR1, OSBPL9, OTUB1, P4HB, PANX1, PANX2, PAQR3, PARK7, PARP1, PARP10, PARP11, PARP12, PARP14, PARP15, PARP16, PARP2, PARP3, PARP4, PARP6, PARP8, PARP9, PDK4, PDSS2, PEBP1, PEDS1, PEX10, PEX12, PEX2, PEX3, PEX6, PGD, PHF21A, PHKG2, PIEZO1, PIK3CA, PIR, PLA2G6, PLIN2, PML, POR, PPARA, PRDX1, PRDX6, PRKAA1, PRKAA2, PRKCA, PROM2, PTEN, PTGS2, PTPN18, PTPN6, QSOX1, RARRES2, RB1, RBMS1, RPL8, RPTOR, RRM2, SAT1, SCD, SESN2, SIAH2, SIRT1, SIRT3, SIRT6, SLC11A2, SLC16A1, SLC1A5, SLC25A28, SLC38A1, SLC39A7, SLC40A1, SLC7A11, SMAD7, SMG9, SMPD1, SNCA, SOCS1, SOX2, SQSTM1, SRC, SREBF1, SREBF2, SRSF9, STAT3, STING1, STK11, SUV39H1, TF, TFAM, TFAP2A, TFRC, TGFB1, TGFBR1, TIMM9, TLR4, TMBIM4, TMSB4X, TMSB4Y, TNFAIP3, TOR2A, TP53, TP63, TRIB2, TRIM26, TRIM46, TSC1, TTPA, TYRO3, USP11, USP35, VCP, VDAC2, WWTR1, YAP1, YTHDC2, YY1AP1, ZEB1, ZFP36

Column: medi-105-e47262-s001.xlsx-Table_S8-Unnamed_0
Genes (1530): AACS, AASS, ABCB11, ABCB4, ABCC1, ABCC10, ABCC4, ABHD17C, ABHD3, ABL1, ABR, ACLY, ACP5, ACSL4, ACSM2A, ACSM2B, ACSM5, ACSS1, ACTL6A, ACTN4, ACTR2, ACVR1, ADAM9, ADCY6, ADD3, ADGRA2, ADGRE5, ADGRG1, ADH1A, ADH1B, ADH1C, ADH4, ADM2, ADNP, ADSS2, AEBP1, AFM, AFP, AGR2, AGRN, AGXT, AGXT2, AKR1B1, AKR7A3, ALDH1L1, ALDH3B1, ALDOB, ALOX5, ALOX5AP, AMBP, AMD1, AMIGO2, ANG, ANGPTL3, ANKRD1, ANKRD13D, ANKRD27, ANKRD52, ANKS6, ANLN, ANO9, ANP32E, ANTXR1, ANXA10, ANXA13, ANXA2, ANXA4, ANXA5, AP1G2, AP1M2, APCDD1, APLP1, APOA1, APOA2, APOA5, APOBEC3C, APOC1, APOC3, APOF, APP, AQP9, AR, ARFGEF3, ARG1, ARHGAP11A, ARHGAP18, ARHGAP4, ARHGEF11, ARHGEF17, ARHGEF2, ARHGEF3, ARID3A, ARID5B, ARL14, ARL4C, ARL6IP6, ARMCX1, ARMCX3, ARMCX6, ARNT2, ASAP1, ASF1B, ASPDH, ASPM, ASPN, ATAD2, ATG9A, ATN1, ATP11A, ATP13A2, ATP1A1, ATP1B3, ATP2B1, ATP8B2, ATP9A, ATXN2L, ATXN7L3, AURKA, AURKB, AZGP1, B3GNT3, B3GNT5, B3GNT9, B4GALNT4, B4GALT5, BAAT, BACE2, BAIAP2L2, BAK1, BAMBI, BARD1, BAZ2A, BCAM, BCL7A, BCL9, BCL9L, BCOR, BCORL1, BEX2, BEX3, BEX4, BGN, BHLHE41, BHMT, BICC1, BICDL1, BIRC3, BIRC5, BLMH, BLTP3A, BLVRA, BMAL2, BMF, BPIFB2, BRD3, BSPRY, BTBD3, BTG2, BTG3, BTN2A1, BUB1, BUB1B, C12orf75, C1orf116, C2CD5, C4BPA, C4orf46, C6, C6orf132, C8A, C8B, C9, CA5A, CA9, CAD, CALU, CAMSAP2, CAPG, CAPN6, CARD10, CARM1, CARMIL1, CASP2, CBFA2T2, CBFB, CBL, CBX1, CBX2, CBX5, CBX6, CCAR1, CCL16, CCL20, CCN2, CCNA2, CCNB1, CCNB2, CCNE1, CCNF, CCT5, CD109, CD24, CD276, CD2AP, CD44, CD53, CD7, CD83, CDC20, CDC25A, CDC25B, CDC25C, CDC42BPG, CDC42EP1, CDC42SE1, CDC45, CDC6, CDC7, CDCA2, CDCA3, CDCA4, CDCA5, CDCA7, CDCA7L, CDCA8, CDCP1, CDH6, CDHR2, CDK1, CDK16, CDK19, CDK2, CDK4, CDKN1C, CDKN3, CDO1, CDR2L, CDS1, CDT1, CENPA, CENPE, CENPF, CENPH, CENPI, CENPK, CENPL, CENPM, CENPO, CENPQ, CENPU, CENPW, CEP55, CEP72, CERCAM, CES1, CES2, CFHR1, CFHR2, CFHR3, CFHR4, CFHR5, CHAF1B, CHD3, CHEK1, CHKA, CHML, CHMP3, CHORDC1, CHST1, CHST11, CHST4, CIB2, CIP2A, CKAP2, CKAP2L, CKAP4, CKAP5, CKS2, CLCF1, CLDN4, CLGN, CLIC1, CLIP2, CLSTN1, CMTM3, CMTM4, CMTM7, CNOT1, CNOT11, CNOT6, COL16A1, COL1A1, COL1A2, COL3A1, COL4A1, COL4A2, COL5A1, COL5A2, COL6A2, COL6A3, COL9A2, COMP, CORO1A, CORO1C, COTL1, CPD, CPN2, CPS1, CPSF6, CPVL, CREB3L1, CRMP1, CS, CSF1, CSRNP2, CTH, CTHRC1, CTNND2, CTSC, CTSE, CTSV, CTTNBP2NL, CUEDC1, CXCL1, CXCL5, CXCL6, CXCL8, CXCR4, CYB561, CYBA, CYBB, CYP1A1, CYP1A2, CYP2A6, CYP2A7, CYP2B6, CYP2C8, CYP2C9, CYP2D6, CYP2E1, CYP3A4, CYP4A11, CYP4A22, CYP4F2, CYP7A1, CYP8B1, CYRIB, DAB2, DAGLA, DAO, DBF4, DBN1, DCAF16, DCDC2, DCK, DCXR, DDIT4, DDR1, DDX11, DDX21, DDX39B, DEK, DENND2B, DENND4B, DENND5A, DEPDC1, DEPDC1B, DHX15, DHX9, DIP2B, DKC1, DKK1, DLG3, DLG5, DLGAP5, DLK1, DMGDH, DMKN, DNAAF9, DNAJC10, DNAJC14, DNAJC9, DNM1, DNMT1, DNMT3A, DNMT3B, DPYS, DRAM1, DSC2, DSCC1, DSG2, DTL, DTX3, DUOX2, DUSP9, DVL2, DVL3, DYNC1H1, DYNC1I2, DYRK2, E2F1, E2F3, E2F8, ECT2, EEIG2, EGLN3, EHBP1L1, EHF, EHHADH, EHMT2, EIF3L, EIF4G2, EIF5A2, ELF1, ELF3, ELF4, ELOVL7, EMILIN1, EMILIN2, EMP3, ENAH, ENC1, ENO2, ENTPD2, ENTPD6, ENTREP3, EPB41L1, EPB41L2, EPCAM, EPHB3, EPHB6, EPO, EPRS1, EPS8L1, EPS8L3, ERICH5, ERMP1, ESPL1, ESRP1, ETNK2, ETNPPL, ETV4, ETV5, EVC, EVC2, EXO1, EZH2, EZR, F12, F13B, F2R, F2RL1, F3, F9, FABP4, FAM110A, FAM111B, FAM117B, FAM171A1, FAM222B, FAM241B, FAM3B, FANCD2, FANCE, FANCI, FBH1, FBLIM1, FBLN1, FBP1, FBXL19, FBXO5, FCER1G, FCGBP, FCGR2A, FCGR3A, FDCSP, FEN1, FERMT1, FERMT3, FETUB, FGD6, FGFR2, FGFR3, FHL3, FKBP10, FKBP9, FLNA, FLNC, FLVCR1, FMNL1, FMNL2, FMO1, FMO3, FMOD, FNBP1L, FNBP4, FNDC1, FNDC3B, FNDC5, FOLR1, FOXJ1, FOXK1, FOXM1, FOXQ1, FPR3, FRAS1, FRMD8, FSCN1, FSTL3, FTCD, FUBP1, FUT4, FZD1, FZD7, G6PC1, G6PD, GAL3ST1, GAL3ST4, GALNT18, GAS2L3, GCA, GCGR, GCNT3, GEM, GINS1, GIT1, GLIS2, GLIS3, GLS, GLYAT, GLYATL1, GMIP, GMNN, GMPS, GNAZ, GNMT, GNPDA1, GOLM1, GORAB, GPATCH8, GPC3, GPC4, GPD1, GPD1L, GPD2, GPLD1, GPNMB, GPR137B, GPR160, GPR183, GPRIN1, GPT, GPX7, GRAMD1A, GRAMD1B, GRB7, GREM2, GSTA1, GSTA2, GSTP1, GTPBP2, GTSE1, GUCY1B1, H2AC25, H2AX, H2AZ1, HAAO, HACD2, HAO1, HAO2, HAUS6, HAVCR2, HCFC1, HCK, HDAC2, HDAC7, HEATR1, HELLS, HES4, HEYL, HGD, HGS, HIC2, HID1, HIF1A, HILPDA, HJURP, HJV, HK2, HKDC1, HLA-DOA, HLA-DPA1, HLA-DQA1, HLA-DQA2, HLA-DQB2, HLA-DRA, HLTF, HMGA1, HMGB2, HMGCS2, HMGN4, HMMR, HNF1B, HNRNPH1, HOMER3, HP, HPD, HPR, HPS3, HPX, HRG, HROB, HSD11B1, HSD17B13, HSD17B6, HSPA13, HSPB8, HSPG2, HTRA3, HUNK, HYOU1, IARS1, ICAM1, IER3, IER5L, IFFO2, IFI16, IFI27L2, IFNGR2, IFT52, IFT57, IGF2, IGF2BP1, IGF2BP2, IGF2BP3, IGFBP1, IGFBP3, IGSF1, IGSF23, IGSF3, IKBKE, IL27RA, IL4I1, ILDR1, ILF3, IMPDH1, INAVA, INCENP, INHBE, INSIG1, INTS8, IPO7, IQCB1, IQGAP1, IQGAP3, ISLR, ISYNA1, ITGA2, ITGA3, ITGA5, ITGAM, ITGAV, ITGB1, ITGB2, ITGB4, ITIH1, ITIH3, ITIH5, ITM2C, ITPKA, ITPR3, ITPRIPL2, IVNS1ABP, JAG1, JCHAIN, JRKL, KCNJ11, KCTD17, KDELR3, KDM3B, KDM5C, KHDC4, KIF11, KIF12, KIF14, KIF15, KIF18A, KIF18B, KIF20A, KIF20B, KIF23, KIF2C, KIF3C, KIF4A, KIF5B, KIFC1, KIRREL1, KITLG, KLC2, KLF5, KNG1, KNTC1, KPNA2, KPNB1, KRABD3, KRT17, KRT19, KRT23, KRT80, KRTCAP3, LAD1, LAMA5, LAMB1, LAMC1, LAMC2, LAMP5, LAPTM4B, LAPTM5, LARGE2, LARP6, LASP1, LBH, LBR, LCAT, LDHD, LDOC1, LECT2, LENG8, LGALS2, LGALS3, LGALS3BP, LGALS9, LHFPL2, LIF, LIG1, LIMA1, LIMD2, LIMK1, LIMS1, LIN9, LINGO1, LLGL1, LMNB1, LMNB2, LOX, LOXL4, LPAR2, LPCAT1, LPCAT4, LRCOL1, LRIG3, LRRC1, LRRC8B, LTB, LTBP1, LTBP2, LUM, LY6E, LYZ, LZTS2, M6PR, MACIR, MACROH2A2, MAD2L1, MAGED1, MAL2, MAML1, MAMLD1, MAP3K1, MAP3K21, MAP4K3, MAP4K4, MAPK13, MAPRE1, MARCKS, MARCKSL1, MARK2, MARVELD1, MASP2, MAT1A, MAT2A, MBD6, MCAM, MCM10, MCM2, MCM3, MCM4, MCM5, MCM6, MCM7, MCUB, MDC1, MDFI, MDK, MED12, MELK, MELTF, MEP1A, METRNL, METTL9, MEX3A, MEX3C, MFAP2, MFGE8, MFSD2A, MFSD6, MGAT4A, MGAT5, MIB1, MICAL1, MID1IP1, MINK1, MIS18A, MIS18BP1, MISP, MKI67, MMD, MMP1, MMP10, MMP11, MMP12, MMP14, MMP2, MMP7, MMP9, MNDA, MOB1A, MOGAT2, MPP7, MPZL1, MRC2, MSC, MSH2, MSI1, MSI2, MT1A, MT1X, MTCL1, MTCL2, MTF2, MTFR2, MTHFD1L, MTMR2, MUC1, MUC13, MXRA8, MYADM, MYBL2, MYLIP, MYO19, MYO6, MYOF, MYRF, NAA40, NAP1L1, NAT2, NBEAL2, NCAPD2, NCAPG, NCAPG2, NCAPH, NCDN, NCEH1, NCF2, NCK2, NCKAP1, NCOA5, NCOR2, NDC80, NDN, NDRG1, NDRG3, NECAB2, NECTIN1, NEDD1, NEIL3, NEK2, NEMP1, NEO1, NEURL3, NFATC2, NFE2L3, NFKBIE, NFYA, NHSL3, NIBAN2, NID1, NIPA1, NOP56, NOP58, NOTCH1, NOTCH2, NOTCH3, NPC1, NPNT, NPTX2, NQO1, NR1I2, NR1I3, NRM, NRP1, NRSN2, NSD2, NT5DC2, NTS, NUAK1, NUAK2, NUF2, NUP107, NUP153, NUP205, NUP210, NUP62, NXPH4, OAS3, OGDHL, OLFML2B, OLFML3, OR2I1, ORAI2, ORC1, ORC6, OSBP2, OSBPL3, OSMR, OTC, P2RX4, P3H4, PABPC1L, PACS1, PAFAH1B3, PAG1, PAGE4, PAK1, PAK4, PAPLN, PAPSS1, PAQR4, PAQR5, PAQR8, PBK, PCED1B, PCK1, PCK2, PCLAF, PCNA, PCSK1N, PDE7A, PDE9A, PDGFRB, PDIA6, PDLIM7, PDP1, PDX1, PEA15, PEG10, PELI1, PFKFB1, PFKFB3, PFKP, PFN2, PGAP4, PGC, PHF19, PHF21A, PHIP, PHLDA2, PI3, PIAS3, PIF1, PIGS, PIMREG, PIP4K2A, PIP4P2, PIP5K1A, PIPOX, PITX1, PJA1, PKDCC, PKIB, PKM, PKMYT1, PLA2G7, PLAGL2, PLAU, PLAUR, PLBD1, PLCB1, PLCD3, PLEK, PLEKHA2, PLEKHB1, PLEKHB2, PLEKHG2, PLG, PLIN3, PLK1, PLK4, PLOD2, PLP2, PLPP2, PLSCR1, PLTP, PLXNA1, PLXNA3, PM20D2, PMAIP1, PMEPA1, PNMA1, PODXL2, POF1B, POGK, POGLUT2, POGZ, POLD1, POLR2B, POMK, PON1, PON3, POSTN, POU2AF3, PPARD, PPM1H, PPP1R12A, PPP1R18, PPP1R9A, PPP1R9B, PPP2R5D, PPP6R1, PPRC1, PPT1, PRAME, PRDM4, PRKCD, PRKCI, PRKDC, PRKX, PRMT2, PRMT2IP, PRNP, PRODH2, PROM1, PROSER1, PROZ, PRR11, PRR12, PRR15L, PRRC2A, PRRC2B, PRRC2C, PRSS22, PRTFDC1, PRXL2B, PSPH, PSRC1, PTAFR, PTBP3, PTGES, PTGFRN, PTGS1, PTHLH, PTK7, PTP4A3, PTPN12, PTPRC, PTPRS, PTTG1, PWWP2B, PXDN, PYCARD, PYCR1, PYGB, PYGO2, QPCT, QSER1, QSOX1, RAB11FIP1, RAB11FIP5, RAB25, RAB31, RAB34, RAB3D, RAB3IL1, RAB42, RAC2, RACGAP1, RAD21, RAD51, RAD51AP1, RAD54L, RAI1, RAN, RAP1GAP, RAP1GAP2, RAP2A, RAP2B, RASA3, RASEF, RASSF3, RASSF8, RAVER1, RAVER2, RBBP4, RBBP8, RBL1, RBM12, RBP4, RBP5, RBP7, RCAN3, RCC2, RDH16, RECQL, RECQL4, RELB, RELN, RENBP, RFC4, RFWD3, RGN, RGS1, RGS10, RGS19, RGS2, RHBDF2, RHNO1, RHOBTB1, RHOV, RIBC2, RIDA, RIPK2, RIT1, RMI2, RNF144A, RNF145, RNF24, RNF34, RNF44, ROBO1, RPA1, RPL39L, RRAD, RRM1, RRM2, RTL6, RTL8A, RTP3, RUNX1, RUSC1, S100A11, S100A14, S100A4, S100A6, S100A9, S100P, SAA1, SAA2, SACK1D, SAE1, SALL2, SALL4, SAPCD2, SBF1, SCAMP5, SCARA3, SCD5, SCMH1, SCPEP1, SCRN1, SCTR, SDC3, SDS, SEC14L2, SEC24C, SEL1L3, SELENOM, SELENON, SEMA4C, SEMA6A, SEPTIN2, SEPTIN8, SERPINA11, SERPINC1, SERPINE1, SERPINE2, SERPINH1, SERPINI1, SEZ6L2, SF3B4, SFN, SFRP5, SFXN3, SGCE, SGO1, SGO2, SGPP2, SHC1, SHCBP1, SINHCAF, SIPA1L2, SIPA1L3, SIRAL2, SKA1, SKA3, SKAP2, SKIL, SLC10A1, SLC10A3, SLC12A2, SLC12A8, SLC13A5, SLC16A3, SLC18B1, SLC1A2, SLC1A5, SLC22A1, SLC22A15, SLC22A7, SLC25A24, SLC25A47, SLC27A2, SLC27A5, SLC28A1, SLC29A4, SLC2A1, SLC2A6, SLC34A2, SLC35F2, SLC36A1, SLC37A1, SLC38A1, SLC39A10, SLC39A4, SLC39A6, SLC41A1, SLC44A2, SLC44A3, SLC45A4, SLC46A3, SLC4A2, SLC51A, SLC52A2, SLC6A12, SLC6A13, SLC6A6, SLC6A8, SLC71A2, SLC75A1, SLC7A1, SLC7A7, SLC9D1, SLFN13, SMAD5, SMARCA4, SMARCC1, SMARCC2, SMARCD1, SMC2, SMC3, SMC4, SMCHD1, SMIM24, SMIM3, SMIM32, SMOX, SMPD4, SMURF2, SNAP25, SNX7, SOAT1, SOCS3, SOD3, SOX12, SOX4, SOX9, SPAG5, SPARC, SPATC1L, SPATS2, SPC24, SPC25, SPDL1, SPHK1, SPI1, SPIN1, SPINDOC, SPINK1, SPINT1, SPINT2, SPP1, SPP2, SPRED1, SPRING1, SRC, SRD5A2, ST14, ST6GALNAC4, STAT1, STC2, STIL, STIP1, STK17A, STK17B, STK24, STK26, STK39, STMN1, STMN3, STX3, STX6, SUCO, SULF1, SULF2, SULT1C2, SULT1C4, SULT2A1, SUSD1, SUSD4, SUZ12, SWAP70, SYK, SYNJ2, SYT13, TACC1, TACC3, TACSTD2, TAF6, TAP1, TARBP1, TASOR2, TAT, TBC1D22B, TC2N, TCEAL8, TCEAL9, TCERG1, TCF19, TCF3, TCTN2, TDG, TEAD2, TEAD4, TEDC2, TES, TESC, TET3, TFDP1, TFF2, TFRC, TGFA, TGFB1, TGFB2, TGIF2, THBS1, THBS2, THRSP, TIA1, TIMELESS, TIMP1, TIMP2, TK1, TLCD3A, TLE3, TM4SF1, TM6SF2, TMC4, TMC5, TMC6, TMED3, TMEM132A, TMEM164, TMEM165, TMEM184B, TMEM201, TMEM43, TMEM44, TMEM51, TMEM65, TMEM87B, TMEM98, TMPO, TMPRSS3, TMSB10, TMSB4X, TNC, TNFAIP2, TNFAIP3, TNFRSF11B, TNFRSF21, TNRC18, TONSL, TOP2A, TOP2B, TOPBP1, TOR4A, TP53I11, TPBG, TPGS2, TPM3, TPM4, TPR, TPX2, TRAF5, TRAFD1, TRAIP, TREM2, TRIM31, TRIM47, TRIM71, TRIO, TRIP10, TRIP13, TRNP1, TROAP, TRPV4, TSPAN15, TSPAN3, TTC36, TTC39A, TTK, TTLL4, TTR, TTYH3, TUBA1A, TUBA1B, TUBA1C, TUBB, TUBB6, TUFT1, TULP3, TUSC3, TYMS, TYRO3, U2SURP, UAP1L1, UBA2, UBAP2, UBAP2L, UBE2C, UBE2E1, UBE2Q2, UBE2S, UBE2T, UBE2Z, UBR5, UCHL1, UCK2, UCP2, UGT1A4, UGT2A3, UGT2B10, UGT2B15, UGT2B7, UHRF1, UNC119, UNC119B, UNC5B, UNC5CL, UPB1, UPK3A, UROC1, USH1C, USP1, USP22, UTRN, VASP, VAT1, VCAM1, VCAN, VCL, VEGFB, VEZF1, VEZT, VGLL4, VIL1, VNN2, VPS37C, VRK2, VTCN1, WASF1, WASF2, WDHD1, WDR54, WDR6, WDR62, WDR72, WDR76, WFDC2, WIPF1, WNK2, WSB1, WWTR1, XPOT, XRCC2, YAP1, YBX3, YEATS2, YWHAQ, YWHAZ, ZBED4, ZBTB12, ZDHHC13, ZDHHC20, ZFP36L2, ZIC2, ZIC5, ZMIZ1, ZNF14, ZNF239, ZNF28, ZNF292, ZNF296, ZNF320, ZNF331, ZNF354A, ZNF385A, ZNF468, ZNF496, ZNF532, ZNF664, ZNF687, ZNF703, ZNF710, ZNF711, ZNF761, ZNF816, ZNF83, ZNF888, ZSWIM5, ZWINT

Column: medi-105-e47262-s003.xlsx-Table_S13-Unnamed_1
Genes (258): ACSL1, ACSL3, ACSL4, AGPAT3, AKR1C2, AKR1C3, ALOX15, ALOX15B, ALOX5, AR, ATF3, ATF4, ATG5, ATG7, ATM, ATP5MC3, BAP1, BCAT2, BECN1, BRD2, BRD3, BRD4, BRD7, BRPF1, CAMKK2, CAV1, CBS, CD44, CD82, CDC25A, CDH1, CDKN1A, CDKN2A, CGAS, CHAC1, CHMP6, CHP1, CISD1, CISD2, CISD3, CLTRN, CP, CREB1, CREB3, CREB5, CS, CTSB, CYBB, DDR2, DECR1, DHODH, DLD, DPP4, DUOX1, DUOX2, ECH1, EGFR, EGLN2, ELAVL1, ELOVL5, EMC2, ETV4, EZH2, FABP4, FADS1, FADS2, FAR1, FBXW7, FH, FTH1, FTL, FURIN, FXN, FZD7, G6PD, GALNT14, GCH1, GCLC, GDF15, GJA1, GLRX5, GOT1, GPAT4, GPX4, GSK3B, GSTM1, GSTZ1, HELLS, HIF1A, HMGB1, HMOX1, HRAS, HSF1, HSPA5, HSPB1, IDH1, IDH2, IFNG, IL1B, IL6, IREB2, ISCU, JUN, KDM3B, KDM4A, KDM5A, KDM5C, KDM6B, KEAP1, KIF20A, KLF2, KRAS, LAMP2, LCN2, LIFR, LIG3, LONP1, LPCAT3, MAPK1, MAPK3, MAPK8, MDM2, MDM4, MEF2C, METTL14, MGST1, MIB1, MIOX, MLLT1, MLST8, MPC1, MTDH, MTF1, MTOR, MUC1, MYB, MYCN, NCOA3, NCOA4, NDRG1, NEDD4, NEDD4L, NF2, NFE2L2, NFS1, NOX1, NOX4, NOX5, NQO1, NR4A1, NR5A2, NRAS, OTUB1, P4HB, PANX1, PANX2, PAQR3, PARK7, PARP1, PARP10, PARP11, PARP12, PARP14, PARP15, PARP16, PARP2, PARP3, PARP4, PARP6, PARP8, PARP9, PDK4, PEBP1, PEDS1, PEX10, PEX12, PEX2, PEX3, PEX6, PGD, PHF21A, PIEZO1, PIK3CA, PLA2G6, PLIN2, PML, POR, PPARA, PRDX1, PRDX6, PRKAA1, PRKAA2, PRKCA, PTEN, PTGS2, PTPN18, PTPN6, RARRES2, RB1, RBMS1, RPL8, RPTOR, RRM2, SAT1, SCD, SESN2, SIAH2, SIRT1, SIRT3, SIRT6, SLC11A2, SLC16A1, SLC1A5, SLC25A28, SLC38A1, SLC39A7, SLC40A1, SLC7A11, SMAD7, SMPD1, SNCA, SOCS1, SOX2, SQSTM1, SRC, SREBF1, SREBF2, SRSF9, STAT3, STING1, STK11, SUV39H1, TF, TFAM, TFAP2A, TFRC, TGFB1, TGFBR1, TLR4, TMBIM4, TMSB4X, TNFAIP3, TP53, TP63, TRIM26, TRIM46, TSC1, TTPA, TYRO3, USP11, USP35, VCP, VDAC2, WWTR1, YAP1, YTHDC2, ZEB1, ZFP36

Column: medi-105-e47262-s003.xlsx-Table_S14-Unnamed_1
Genes (30): AR, ATM, BECN1, CDH1, CDKN2A, CREB1, EGFR, EZH2, GSK3B, HIF1A, HMOX1, HRAS, IL1B, IL6, JUN, KEAP1, KRAS, MAPK1, MAPK3, MDM2, MTOR, NFE2L2, PIK3CA, PPARA, PTEN, PTGS2, SIRT1, SRC, STAT3, TP53
